Paper: PMC12009378
Gene lists read by software from the paper's tables and supplementary files (Rummagene). Names were converted to human gene symbols, whatever the organism studied; row order is not kept.

Column: 41598_2025_Article_97672.nxml-Table_1-Genes; 41598_2025_Article_97672.nxml-Table_2-Genes
Genes (9): CLC, CLDN5, CXCL8, IL6, LGALS12, MUC1, MUC2, OCLN, TLR2
